Source: Rummagene, which extracts columns of genes from supplementary tables. Genes are given as human symbols even where the study used another organism, and not in the table's order.

Genes (2335): TGFBR2 SERF2 CLEC2B TP53INP1 ILF2 IDH2 SCAF8 YTHDC1 HSP90AA1 OGT EIF1B KLF3 PPP2CA MCM7 RPL5 TCEAL4 CYTIP PRPF8 MGAT4A ZCCHC2 RPL7A CALM2 DCAF5 SBDS SUCO LUC7L SNRNP200 NOP14 SRPK1 EIF3B CD53 IPPK SEC11C YTHDC2 ARIH2 IVNS1ABP JMY CLINT1 SHISA5 TNIP1 HSPD1 TNF CBX5 STAU1 ATP11B DCP2 GRAP CCDC112 APBB1IP CBX3 UBE2A RELA TANK LSM14A THOC5 DENND1C SLC39A7 SRRM1 PLEKHF2 POLR2E HSBP1 CD247 ZNF664 CHMP2B EXOC5 AFG3L2 DDX23 DECR1 NSUN6 IQGAP1 RNF213 CCNI SRP72 BAG6 CCT8 PPP2R5E HAUS3 PRRC2C MIER1 PPP4C RPL8 PSMB4 ATIC SNRPA1 SNN PSMD1 PSMA1 ESYT1 FBXO21 ANP32E RANBP1 VPS13A ATP9B HMGB1 SNW1 RTN3 STAT6 NOP56 KIZ TCP1 KIAA0232 PNRC2 EPB41 EIF4A1 HNRNPC RASSF5 PTCD3 RPL15 GNG11 FLNB S100A8 ZBTB10 RNF113A KDM3A SP100 CELF1 FOXN2 TPM3 ARL4C CNBP SLCO4A1 RPS27A PIP4K2A RRBP1 TBC1D1 PDE3B PAXBP1 MGAT1 TMEM71 PEBP1 RPS23 TMX1 EXOC3 DDX5 GNAS PELI1 YAF2 LCK GLG1 CLTC ANKRD26 FAR1 SYNGR2 SOD2 ITGB3 LASP1 DERL1 IPO5 SH3BGRL3 STX12 FNBP4 FAS CHMP5 RSRC2 PAWR TXNDC9 MEX3C NAMPT RHOH PRDX1 CDC40 ATF4 ATP6V1G1 DNTTIP2 PRPF6 NUDT4 ASRGL1 AIMP1 SNRPD1 LFNG ESF1 MSN USP49 SERINC3 ITGB7 RPS17 DOCK8 NOLC1 NXF1 SIGIRR G3BP1 RANGAP1 SAP18 CD3E TTC39C PSMD4 CXCR4 ZFAND6 TMED2 ZMIZ2 ARHGDIB PPP1R2 EEF1B2 RPS18 PPP1CA PSME1 PPIG SLMAP CKAP5 SRSF10 HPS5 HSPA8 TXNL1 HNRNPU CLK4 USP10 ZRSR2 IFNAR1 SH3BP2 RPL14 HDLBP HSP90AB1 UGGT1 OAZ1 IKZF3 ARHGAP5 GMFG PICALM LRRFIP1 DRAP1 MAT2A NASP BLTP3B RAC2 ROMO1 FOS SMC3 RPL12 IGF2R IRF2 GTF3C3 LARP4 TOMM20 HDAC7 MAP4K2 TRMT6 SRRT MED28 ACP1 N4BP1 SQSTM1 NAA16 SLC12A7 EIF4B TIPARP MRPL27 IL16 TRAFD1 RAB11FIP5 TWF1 WDR45B JUN SIRT7 ZNF622 EP300 PCF11 SWT1 DYNLT1 CTDSP2 SETDB1 RIOK1 TSC22D3 DPF2 ABLIM1 LARP7 NOL8 RIOK3 GBP6 AGFG1 AHNAK DNAJC8 PPP1R12A YEATS2 TAP1 BUD31 N4BP2 NSRP1 BLZF1 HNRNPD PTBP3 RBM27 SUGT1 CSDE1 STK4 RPL18A TAF1 DPP8 FKBP3 HACD3 XPO4 POLR3GL PFDN2 HAUS6 ARID1B DBR1 RABGAP1L FUBP1 ZMAT2 RABGGTB DNAJC25 AP3S1 BRWD1 ANKRD49 PRKCD PTPRE PSMD11 FAM177A1 GLUL SF3B6 LAMTOR2 GTF3C5 PSMC1 CCT3 NR1H2 USP7 TDRD3 SENP2 UNC119 MGAT5 BAZ2B CGGBP1 ZFR ZNF644 UTRN SYTL2 CEP290 RDX TOPBP1 NOP10 IP6K2 PCGF5 HIPK3 CNOT2 FTSJ3 PITHD1 RNH1 USP47 DDX41 RNF20 RALGDS DBF4 MSH6 AHCYL1 ILKAP TIMM9 SORL1 RERE RASA2 RIC1 SH2D3C THRAP3 MORF4L1 BCLAF1 SMC5 RRP12 TRA2A CD2 DNAJC3 PUF60 SPNS1 EXOSC2 ACTR3 CNIH4 SCYL3 SENP6 PLSCR3 BNIP3L CDKN2AIP CAPRIN1 RELB SNX14 CORO1A APP ELAVL1 SMARCC1 KMT5B SLC9D1 CCS HNRNPH3 LYN DUSP26 CAST RAC1 PPM1G MRPS18B RAB18 SNRPD2 STT3B PHF23 SUPT16H RPL6 DDX17 UBQLN1 PPP6C HSPA13 TMF1 SEC61A2 UBTF TSR3 SRSF5 BIRC2 CFLAR LGALS8 MCUR1 OSBPL8 ITK SON MORC3 TERF2IP CPT1A EIF3D NDUFA2 EMC2 GABARAPL2 HNRNPAB RALBP1 UBR1 VPS33A ZNF706 ANKRD28 GIMAP8 ISYNA1 XRCC1 SAMHD1 KPNA4 U2AF1 ABCF1 KRR1 SETD5 FKBP5 PSMA4 ATRX TLE4 MPC1 ZNF281 ATF7IP SH3GLB1 CDC25B DHX40 SNX5 EIF4G2 CAPG RNF157 XRCC5 PTBP2 ZZEF1 UBE2L5 USP9X TAF11 MON2 MSL2 RPL35A HP1BP3 ARID4B POLG QRICH1 EIF3E MPHOSPH10 NME2 ENSA RPS3 KMT2E JAK1 INIP CCDC186 EFR3A MED1 ZMYND8 STK17A EIF3A RPL35 SPCS2 DNAJC13 KDM6A RBM33 BCOR CCT5 RNF145 RPL10 TOMM7 PIAS1 TTF1 XPO6 U2SURP ZBTB1 USP24 PPP1R13B CCDC127 TIAL1 MAP7D1 SSR2 BZW1 GADD45B DHX16 S100A10 ASAP1 KMT2D RANBP9 TRAPPC5 SLAMF1 SYTL3 PHKG2 STK39 RPS12 RABEP1 SMARCA4 KIN SH2D2A RPS3A FBXO33 CCDC90B SMARCD2 APPL1 RPL29 CCT7 SLK NBR1 DUSP11 MRPL57 CAMK2D ARPC1B TAF9 NCOR1 SATB1 EIF5B SENP5 GNL3 FLOT2 ACIN1 REL NCOA1 THOC2 PDE4D RBM8A TCP11L2 TUBGCP5 MYCBP2 CYTH1 SPTAN1 TMEM107 MYO9B P4HB USP16 NAA15 NINL FBL ARL8B IL6ST TMCO1 RAB3GAP2 KDM5A BRD1 SPTBN1 ALOX5AP EIF4A3 TLK2 HERC1 RBM15 SNRPG CLPTM1L SRP19 DNAJC1 SSR4 ZGPAT VMA21 IL2RB ZBED6 WDR82 KTN1 HDAC2 CDC5L PGK1 CLEC2D RPS4X RC3H1 LTB E4F1 MADD SLC71A1 RFTN1 PTPN11 RPL21 CDK5RAP2 FBXL14 RAB11A FRYL ABTB2 SAFB STMN1 RRP15 SF3A1 CDKN2D CEP112 IMPDH2 SUPT5H WHR1 JAK3 HIVEP2 UBE2D2 IQGAP2 SET IL32 SEC61G LDB1 ADAM12 CTSH NIFK PHRF1 UCKL1 PSMD6 SNUPN CIRSR SIPA1L1 SELL PSME2 FBXW2 CCNT1 EVL ARPC5 KIAA1143 TNFRSF25 RPF1 POLR2F PPA1 MAFG MRPL18 YBX1 EHBP1 RTN4 HES1 USP1 LETM1 RAB10 CBLL1 BRD10 ITGA5 UBA6 VDAC2 RNF138 DNAJA1 CEP170 CCM2 DUSP2 DICER1 FCF1 TRA2B TRAF4 LAPTM5 MACF1 RPS11 EZH2 LITAF API5 SFPQ SLTM RAD23A DUSP10 CHTOP SEC23IP WBP4 CHD6 IRF1 FNDC3A RNASEK PHC2 RNF34 TAF1B SEC61B SNU13 PSMC5 RBBP4 DUSP16 RPS26 SAMD9L PDCD5 KDELR2 ERP44 ODC1 DDX27 TPR FHIP2A ACTR2 MAP3K14 LPIN2 ENO1 KANSL3 BECN1 TAF8 RPL36AL DUSP1 EP400 PTP4A2 ANP32A UIMC1 RAN TAF10 SMNDC1 EIF3K CD27 SSH2 CDK9 TRAF6 ATM GMNN KMT5A TMEM129 RPS29 ARHGAP9 UBE3A LBR SLC40A1 SKP1 SLBP PRNP RCOR1 FAM133B RCSD1 DOCK10 OTUD4 TEX2 CCDC12 MED13 PCNP COPS3 NCK1 RPL7 NT5C2 ZFX CHST11 RPS10 RIOK2 S100A6 HMGN1 CACNA1I NDUFB11 RAVER1 LRBA BAZ2A SND1 SRA1 SS18 ZSWIM6 CYLD PRRC2B NUBP1 CCT6A PKM DYRK1A ATG12 RSF1 ATP6V1B2 PUM2 HSPA1B MAP3K2 PSMB7 ILF3 STRN3 ID2 DHX29 CXXC1 SMC6 CHD2 DDX46 RASGRP2 TPT1 NDUFC2 RILPL2 MLLT10 RPS25 ZRANB2 OSER1 AFF4 RSBN1 PRPF39 IST1 DUS1L SNRPC ACTB USP3 RBM39 SVIL DNAJC21 SMARCA2 STAT4 ATF3 TCF7 SRGN BOD1L1 SLC20A1 ANXA5 MAN1A2 SRP68 IWS1 WDR70 PAK2 AIDA TRIM28 RAB43 SFSWAP USP42 ZNF609 ARHGAP12 AVIL CNTRL NECAP2 CSNK1A1L SPN RBM6 ZCCHC9 TMEM59 USP48 GPBP1L1 SDAD1 CWC25 AHCTF1 PPP1CB TSC22D2 REPS1 CCAR2 DCUN1D5 DNPEP NUCKS1 UTP20 PSMA2 KLHDC2 RIF1 VPS16 AGO2 FOXN3 GABARAP SLC39A10 RNF8 CAPNS1 NR3C1 CRTC2 BRD2 ZNHIT6 CNOT7 KIF2A MAN2A2 HEXIM1 RPS15A TMEM154 COQ10B DDIT3 GAPDH ACTN1 EIF4G3 BACH2 PTPN22 OFD1 BTF3 MYL6 ZMYND11 ZBTB11 RFC1 NUMA1 PRELID1 ATE1 RPL19 GAPVD1 ATP2B1 TOP1 TACC3 PABPC1 IKZF5 MMS19 CHCHD2 RBM3 NRBP1 HNRNPDL CWC15 MAP7D3 UBE2V2 CD3D RPL22L1 FLNA UBA5 TLN1 SDF4 HLTF TCOF1 DENND2D VPS72 PPP4R2 LYST DNAJB1 CCZ1 RBM10 CELF2 LRP10 IFI44L RNF220 CD74 NSD1 RPS5 MDN1 OS9 ARF4 MFN1 NDUFB2 HTATSF1 CDK13 YY1 KDM1A BBX PIAS2 BTAF1 PLCG1 EEIG1 ZNF217 CAP1 RPL28 RNF114 DOCK11 RBBP6 WNK1 PTGES MDM4 DENND5A ZDHHC18 BMS1 TOB2 TARS2 CRLF3 NFE2L1 RANBP2 EIF3F STK16 NRBF2 UBE2Q2 INO80 PPP2R2A DHX8 GPR18 PGGT1B OPTN TMEM147 WASF2 CEP120 FKBP2 DENND6B NFKBIZ CCNL1 GLS THOC1 CANX VPS13B SCAF11 NONO ARAP2 NDUFA3 ZNF106 RNMT GTF2F1 ZMYM2 PQBP1 ETS1 TXLNG BCCIP FAM204A DIAPH1 RAB3GAP1 GOSR2 PDE7A MFAP1 LIG1 RBL2 CCAR1 RGS2 AFTPH EIF2B5 LDHA LONRF1 TOB1 BTG1 HSPA5 SEC61A1 FAF2 RPN2 ZFC3H1 ATP13A1 TFRC CHMP2A AKAP8L VAV3 GLYR1 IL27RA FKBP15 BCAP31 TMBIM6 RHOA FN3KRP EEF1D CHD8 CAPZB PDS5A RAB27A PRPF40A PBRM1 GNB1 NOP58 TAF3 ZBTB4 IPCEF1 TTC3 RGS10 BCL2 PRKAR1A PARK7 PRP4K SMC4 LAX1 CMC1 PSAP CHD4 NIPA2 EIF4E3 KIF5B COPB1 PAFAH1B1 RBM5 TUBB4B NACA2 NR1D2 CD164 POLR3E SMARCA5 RRP1B CLCN7 PPP4R3B LMBR1L TM9SF2 RPL22 SPOCK2 SRPRA PIP5K1A TBC1D5 TAOK3 PCM1 BAZ1A SEL1L ROCK1 ARL14EP BAG3 CEP63 WTAP CUL1 ITSN2 SNRNP70 ADD3 NCOA3 PSMD2 PYCR2 RPL23A SPTY2D1 SMARCE1 STAG1 ZNFX1 SLC25A5 CRTAM WAC R3HDM2 LLPH GIMAP5 RB1CC1 HVCN1 PRKX PSMB2 HNRNPK DHX38 EZR SLC25A6 UBR3 RORA ADNP ORAI2 GGA1 EIF3H REEP5 DIP2B RBBP7 VAMP8 HNRNPR ZNF148 YTHDF3 TSHZ1 SYF2 NT5C3A CCNL2 MFNG RAD21 JARID2 PSMF1 TEX10 TOX REXO4 RNF7 ADCY7 DHX15 CEP57 DNM1L LENG1 OCIAD1 SF3B2 VMP1 HELLS KPNB1 ATP2A2 NAPRT TMBIM4 BZW2 CDADC1 CLDND1 TCEA1 GOLGA2 SLC35H1 PFN1 KDM7A USP15 PSMB1 PHF20L1 CWF19L2 ATL2 SUB1 BHLHE40 SREBF2 SLC25A3 GPS2 AUP1 ARID5A ATXN2L AHI1 CD69 EGR1 THBS1 KCTD2 CHD9 HERC2 SPG7 METRNL TNKS2 LGALS9 ATG101 MYO1G SURF1 SMAD7 CUL4A GLMN BDP1 STK17B GNB2 SKIL MRPS24 ARFGEF2 GPI RPS2 TRPV2 CDC42 BST2 MAF1 RNF168 USO1 ARHGAP15 UBE2D3 BIRC6 KIDINS220 DAAM1 UBE2B NDEL1 IL2RG PLP2 CASC3 SELPLG IL1B TTI2 EEF2 NMT1 HELZ SNRPE TMED7 ARPC2 TRPM7 NR4A2 SRP14 PAPOLG CCNY ANKFY1 PTPN6 KDM5B KMT2A LY6H PAPOLA MMADHC ANP32B CSNK2A2 MRPS15 WDR1 RBM18 DDX3X PCBP1 TMEM131 DDX42 CALD1 FTH1 CCDC88C WBP2 NUDC NRDC HECTD1 CNOT11 MYO9A ABCA5 CLK1 TUBA4A PHF14 CNOT1 WAS SF3B3 CCDC43 SRSF7 PHIP ELF4 MYLIP DDX52 IMMT MOB3A STUB1 KLF10 SF3B5 ZBTB21 CD44 VAMP3 FIP1L1 S100A11 MYL9 RPL24 SLC25A33 CSF3R WDR75 BOLA3 REV3L SMG1 LTV1 FAM107B KMT2C DAZAP2 PPM1A BBC3 ARMCX3 GGNBP2 RAPGEF6 PA2G4 FGD3 RNF19A PRPF3 PPP1CC RPS16 PTEN PSMA6 MAPK6 GNAI3 UBAP2 GATAD2A ETF1 RPL30 CREM PSMA7 SUMO2 PSME4 SAFB2 JMJD1C UBE2G1 FOXP1 PGAM1 ZNF207 OTUD5 SPATA21 WAPL ORMDL3 CEP95 MTMR3 SESN3 TAGAP CTDNEP1 HINT1 MTF2 DOCK2 ARID1A MLLT3 GTF2I CCNDBP1 PDLIM1 ST13 DDX21 DYRK2 ARPC1A SNX6 PPP2R5A GBP5 PSMC6 UBAP2L PPP1R10 GTF3C1 VAPA SLC2A3 RIPK2 NDUFA11 DNAJB8 GCC2 NDFIP1 MFF COQ2 CCNG2 SRSF6 SLC43A2 HERPUD1 SETD2 ZNF326 CWC22 DDX1 PARP8 DDX39A PPP4R3A SSB MAX CD9 NUFIP2 NLRC5 YTHDF2 CD82 SYTL1 GOLGB1 CD63 ZFAND5 MKRN1 SMPD4 FKBP8 RAB1A PRDM2 HMGB2 BRMS1 AKAP9 BRD8 ZNF250 NCBP1 PSIP1 ELF2 PFDN5 UBXN2A CAND1 SEC16A SEC63 ANKRD17 TBL1X ARPC5L ZC3HAV1 EIF2S3 TNFRSF1B SF1 HNRNPL RGS1 TMEM181 UBR5 KDM2B FTL PRPF38A GPCPD1 CLIC5 STK10 TRMT112 RPN1 CTDSPL2 MBTD1 SLC30A7 CCPG1 CHD1L TOMM6 USF1 ATF6 MAP1LC3B ACAP1 YWHAQ EDEM3 DGKA CCNT2 TMED5 ARHGEF6 EDC4 SERBP1 ATAD2 FMR1 SC5D SLC38A2 RAD50 NSMAF FAM193B ZNF608 PIK3R1 PHF20 GPAA1 HSPA4 DENND4B MNT TRIP11 SSRP1 ZFP91 VPS4B PPP6R3 MARK3 PNN SLC4A7 UBN1 UAP1 RBM17 KLF6 URB1 IL7R RPS13 AHSA1 KPNA3 NDUFA13 BRD3 MORF4L2 CREBRF RPLP1 COTL1 NKAP HYPK EIF4A2 MATR3 PIK3CD ISCU GNA13 HUWE1 EAPP RAP1B TMED9 CDR2 NDUFS5 FNBP1 PSPC1 ARHGAP25 UBE4A PPP2R1A RPS14 RLF CYSTM1 PDCD4 SYK HSPH1 DEF6 LAP3 WHAMM NUB1 CTNNB1 SSR3 ASCC3 DDOST ARID4A SMARCC2 CREG1 CD7 OTULIN TSPAN14 EIF4H SUZ12 MAP4 MAP3K1 CTPS1 CAB39 MAPRE1 ACSL3 MTPAP C1D EPC1 NIN CYFIP2 RPS7 CD36 EMC6 SURF6 ACSL4 RNPC3 POFUT2 ZEB1 RPL9 GHITM STRN NUP214 RLIM PFKP ZHX1 NTAN1 RIPK3 RPL34 RNF10 FBXW7 HK1 NSA2 PER1 EPG5 PDAP1 ELL2 CD48 UBP1 CHFR BTG2 PPTC7 PDIA6 DHX9 ZNF354A NFE2L2 EIF5 EIF3M MOB1A NUP107 POMP RPL37A ZNF292 KAT6B VEZT KANSL2 NAP1L1 POLR2A ZZZ3 CD3G IPO7 SKAP1 CCDC59 SLA EIF2A CD6 PSMB3 RCHY1 HIGD1A RPS6 SRSF1 MPHOSPH8 SQLE MTDH UNC13D RAB11FIP4 TAF1D ACAP2 HERC3 STARD3 RABGAP1 EIF1AY HNRNPA2B1 VPS41 NGDN GTPBP4 CD68 RNF149 CSRP1 MANF CSF2RB DYNLRB1 CUL3 RPL31 KAT6A TNFRSF18 S1PR1 ZNF800 TMEM156 SYPL1 SHOC2 TAB2 XRN1 GSPT1 KHDRBS1 ATAD2B BRD7 KRAS IK SRRM2 ANXA2 RNF4 CD47 CFL1 CSPP1 RPRD2 PTPRC YPEL5 SNRPN CD2AP GRAMD1A ZCCHC8 HIGD2A SNX3 ZKSCAN1 CNOT6L TPD52 RUFY1 VPS13C DEGS1 MDH2 CDKN1B BUB3 DTD1 PPDPF KMT2B SNRNP48 SGSM3 UBXN4 PBDC1 CCSAP SLC38A1 ZNF24 ABI1 TDG IFRD1 FBXL5 RPLP0 SMS CHD3 ELL FUS FXYD5 GNG2 CENPC RICTOR FXR1 UPP1 WSB1 FMNL1 UBA52 ARFGEF1 B2M CIB1 PTPN2 ABCE1 ACTR1A PITPNC1 ATF1 COIL SIDT2 ABI3 SNX2 TMEM33 CACYBP AGGF1 LIMK2 SLC3A2 GATA3 OPA1 HBS1L USP13 SLC30A5 MCM3AP AKIRIN2 GIT1 UFL1 DENND4A RASSF1 RAB2A PSMA3 SETX CMTM6 RPL10A DNAJC2 SLCO3A1 STK38 GPBP1 RPS6KA1 MDH1 MBD1 CDC42SE2 HMGCR DDX10 TMEM41B SPEN TNPO1 BAZ1B CEP295 GUK1 SERINC1 GMPS ARPP19 UGP2 LARP1 SNRPB2 KCNA3 DIDO1 CCT4 AP2B1 TPM1 HSP90B1 NCOA2 RAB5A FAM32A RPS24 VCP CCNK AMD1 SGMS1 ANKIB1 SRPK2 PDRG1 RTF1 RSL1D1 FEM1C TOP2B EMC7 PPIB TLK1 DNAJC7 BBIP1 BIN1 GRK5 BTBD1 SLC23A2 ZC3H14 MDM2 ENTREP3 DDX18 DUSP5 S100A9 NOC3L DDX50 RBPJ CHIC2 SAMSN1 ANKH NOL7 PUM1 MAT2B CENPB RHEB ATXN7L3 MAP4K4 NIPBL YWHAZ UBE2I SERTAD1 ASH1L SIRAL2 DNAJC9 C1GALT1 SMG7 EXOSC9 RPL32 GAR1 PLEKHO1 UBXN1 LSP1 DEK CEP350 COPA DNAJA2 HDGF RNF38 TXNIP GMEB1 DYNLL2 TUFM RAP1A NKTR SBNO1 ZFP36 PSMD12 G0S2 PHC3 SP3 CTR9 MGA PTPN1 PITPNB ATP6V1E1 UHRF2 HBP1 MIA3 ARF6 TIA1 MYH9 SART3 RPAP3 XRN2 CORO7 CCDC66 TMSB4X KRI1 FAM13B PLCL2 ESCO1 FYRD1 TIMM44 EIF5A CERK XPNPEP1 VASP GAB2 CBLB GLRX2 GIT2 AKAP13 AZIN1 DDX6 LCP1 KHDRBS3 EIF4ENIF1 ARHGAP30 SNRPD3 RBM42 UFC1 ETHE1 PNRC1 TACC1 SAT1 UBR4 METTL9 HDAC3 RSBN1L RACK1 ZNF831 PRKCB CTC1 JAKMIP3 CERS5 PDCD6 DYNC1H1 STAG2 CCT2 MYC ADRM1 NFKBID MAP3K5 CIRBP G3BP2 STRAP DYNLT3 METAP2 LMO4 PPIA EIF3L ADAM19 LCP2 CCDC174 RASGEF1B HUS1 TRIM56 CPSF6 TAF7 UBB SLU7 ARID5B NDUFS2 SREK1 PLEK PAF1 ARPC3 CSRNP1 RPIA GRB2 CHMP4A GLRX3 ANKRD13A PSMD8 BPTF SF3A3 SLC12A2 UPF2 TRIM33 PAN3 DDIT4 BANF1 CITED2 PRKD3 USP25 MCOLN2 MAU2 CENPU TM9SF3 SAR1A PSMA5 CTNNBL1 NFKB2 AKAP12 PPP4R1 USP8 BRD9 ABCB10 BLTP2 DCTN1 VEZF1 AAMP IRF2BP2 UBL5 IMP4 CLIP1 UBR2 GPX1 TRAF3IP3 GCNT1 CCDC47 RPS9 NCKAP1L CRIM1 NFKBIA TOPORS FOSL2 RPL3 LSG1 PLAA LUC7L3 IER3IP1 PDE4B SYNE1 COPS2 RPL36 OSGEP PLAUR ANXA11 LNPEP RPL37 DHX36 NCAPH2 TIGAR RAB7A STX16 EDF1 CASP3 ARPC4 NEDD8 RPS6KB2 DNAJB11 B3GNT2 CAPZA1 PHF19 CHD1 NFKBIB LAS1L PRPF38B PCNT LYAR FRG1 ARL6IP1 MTSS1 NAIP PUM3 STXBP2 MAPKAPK2 GNAI2 CD2BP2 CD81 RALGAPB ABRACL TRIP12 CLIC1 DKC1 ZC3H15 TDP2 CSK TAPBPL GADD45A RALGAPA2 ETFA RBM7 ZNF598 SMURF2 ZFAND2B EIF2AK4 ITGB1 PABPC4 URI1 USP4 F11R GRAP2 SRSF11 CEP135 B4GALT1 HMGXB4 GSK3B YWHAB IL1A CHMP4B UBA3 SRSF3 ANKRD12 ANKRD11 SNX10 ISG15 HNRNPM BCL3 RPL4 IGFLR1 FFAR2 KRTDAP VPS29 EIF3I RPS20 TAF15 RPS19 PPIL4 IFNGR2 CEP85L TBC1D15 ELMO1 YWHAH GRIPAP1 PLIN2 RGS18 PPFIA1 NBEAL1 ST3GAL1 SYNCRIP CD28 TNRC6A KLC1 DIAPH2 DMXL1 CTSK RABGEF1 UBA2 RPL23 NCOA7 USP34 JAML TUBB REV1 SMC1A WDFY1 RAB14 EEF1A1 ST6GALNAC4 ARF1 GPATCH8 FBXO9 RARA WDR12 GSE1 SEC62 PDIA3 CALR ZC3H13 PIK3C2A FAU GALNT1 SPIDR NCSTN YPEL3 PES1 NPC2 STAT1 TAX1BP1 CDK6 RASA3 RNFT1 MCL1 PCBP2 MALT1 ELF1 GIGYF2 SF3B1 STIP1 HNRNPA3 PDCL3 ARHGAP17 WDR26 GGH PHF12 BCL2A1 STAT3 RBM22 KIF21B ROCK2 IFNGR1 CTCF MGAT2 CREBBP INPP4B NOP9 ANTXR2 KATNA1 TARDBP BIN2 NAA25 ATG2A RPL39 WIPF1 RNF19B FBXO28 RALGAPA1 RPL26 SYVN1 DBNL PSMD13 HYOU1 WBP11 RMND5A DNASE1 MBD2 GTF3A HNRNPF SMCHD1 UBE2R2 KCTD3 PSMC2 SUN1 TP53BP2 PPP3CC CHD7 CLK2 ARRDC3 PABPN1 HSPA9 S100A4 SFT2D1 RBM26 NCBP3 ANKRD44 RPL18 EIF2AK1 TCERG1 TSLIG3C STARD10 EMP3 GSAP EML4 HOOK3 ARIH1 ATXN2 EIF2B4 TAOK1 SUGP1 ARHGEF1 MYO18A UTP3 PIAS4 RPL27A ATP6V0E1 CALU ETS2 ITGA4 NUDCD3 NEMF SARNP TET2 ELOVL5 MCPH1 CD5 PPP1R16B SCAPER SECISBP2L PDCD6IP EIF3J NPAT DGKZ WDR43 MPC2 STK26 ZNF638 IDO1 RPS6KB1 NUP153 MBNL1 INPP5F F13A1 SECISBP2 SRSF4 PPIL2 STARD7 ESYT2 GMIP RALY CDV3 TXNDC17 SUPV3L1 PSMD3 EHMT2 NFX1 CEBPZ SUDS3 PRKRIP1 PRDX6 TPP2 CSNK1D XBP1 UPF3B SMAD4 SPAG9 GTF2B TNIK NR4A1 SEC24B ZPR1 RBM25 CDC37L1 CCR7 CDK12 CDS2 DDX24 SIN3A POLE3 ADGRE5 NOL11 PTGES3 PNPLA8 GPATCH4 M6PR KLHDC3 HEATR1 PHF3 TRANK1 BLTP1 PPP2R5C LAT HNRNPH1 SH3KBP1 SHPRH LEMD3 VIM CCND2 BAP1 RPLP2 SAP25 ZC3H11A LEF1 NDFIP2 CD37 MLXIP RPS8 CREBZF TAP2 ZBP1 LPIN1 SMAP2 WDR37 PNISR RPSA YRDC HNRNPA1 TNRC6B KDM1B CRNKL1 CLTA GNL1 FOXO1 UBE2D1 RPL11 ASXL1 AKAP8 ZC3H8 PPP2CB RAB4A TPM2 PAIP2 WDR33 N4BP2L2 RPL13A SUMO1 IRF3 EEF1G TRIM69 PPP1R15A MED13L ACSL1 CLASRP CNN2 SEC31A TPM4 HECA PPM1B ALDOA EHD1 ARHGEF7 PHF5A ARHGEF18 PRPF18 NBN DYNC1I2 IFNAR2 EDEM1 SLC30A9 TMEM87A DENR EIF4G1 SOS1 SDCBP AP5Z1 NPM1 EIF2S2 RPL27 TRIB1 ITPR2 TMED10 DDX39B ARCN1 GPATCH2L AMZ2 SLC25A51 RYBP NUCLEOLIN CUX1 FERMT3 ITGA2B GOLGA4 RBM34 ITM2B DIS3 NR4A3 PSMB8 SUPT6H PRKCH EID1 CNDP2 CEBPG PPOX SLC37A3 ATXN7L3B EWSR1 ZFP36L1 PWP1 ITCH PMAIP1 SPCS3 TMEM140 TIMP1 PDHA1 PRKCA SLC25A13 ACTG1 EIF3G UBE2J2 SARAF RPL13 GPR183 PARP1 ZC3H7A KIAA0040 MIS12 CFAP36 TCF25 TKT
Column: CTM2-12-e689-s016.xlsx-7j_Tiger-Unnamed_1
Caption: Supporting Information  Click here for additional data file

Genes (96): ATF6 NR1D1 JUND TERF2 AHCTF1 NFKB2 MYEF2 NR4A3 CREB3 CEBPG MLX GPBP1L1 SOX13 TGIF1 MAX ID2 TTF1 TP53 XBP1 NR4A1 KHSRP FOS MAF1 UBTF CREBZF REL PIAS2 RUNX3 HMGB2 TFCP2 HIVEP1 STAT2 ATF1 MLLT10 FOXO4 EGR3 PLEK LITAF EGR1 CBFB ZNFX1 MGA IRF1 IKZF1 ID3 RCOR1 MBD2 ARID4B NCOR1 BHLHE40 ZNF395 THAP4 RELB ZNF706 SAMD11 SMARCE1 CARHSP1 BAZ2A ETS2 CSDE1 MTA3 MEF2D SMARCA1 HMG20B ZNF865 ARID4A MTA2 HES4 HSF2 STAT4 IRF2 NR3C1 SPI1 NFE2L2 ZNF296 ELF2 KLF3 ARID1B CEBPB YBX1 MEF2C TOX TOX2 IKZF2 TSC22D1 BATF3 SMARCC1 MYOD1 NR1H3 NCOR2 MAFA IRF7 SP4 SOX12 SFPQ CEBPZ
Column: CTM2-12-e689-s016.xlsx-7k_Zebrafish-Zebrafish_T_cells_linkList_0_01
Caption: Supporting Information  Click here for additional data file

Genes (1428): XIAP HIF1AN BANF1 POLR2D SLC25A28 IKBKG MKRN1 LYPLA2 STAT4 PSMD6 RNASET2 AKAP8L RPL11 PRPF8 POLR2L NDUFA3 ATG13 SLC25A22 PIM2 RNF19A EMD NDUFS2 CEBPG EIF3G PDIA3 RSL24D1 SH3BGRL3 SRRM2 SNRPG CSNK1A1 GIGYF1 RPL14 TAF3 PSMB2 RUNX3 CAMK2G IST1 PPIF SFPQ ARID4A GLRX CD40LG TGIF1 NCBP2 MAX STRAP TBK1 MRPL36 TMBIM6 NDUFA5 RPL10A XPO7 PFDN4 EIF3A PCMT1 ST13 AHCTF1 SMARCA2 BTF3 PSMB9 EGR1 SLTM SYAP1 SELENBP1 SUSD6 RASGRP2 UBAP2L GBP3 EIF3L ITK MDH2 RNF130 PDS5A AFMID ATP11B ASCC1 DEDD2 CASP9 VAMP8 NAP1L1 NDUFA10 STAU2 MOB4 TPM3 RPL39 OAZ1 FARSB RBM22 ARHGAP15 U2AF1 CLK1 STX12 DDIT4 CD27 NEDD9 SRPRB CS EIF1AX ARL11 NCF1 IDE SMIM19 PSENEN PLK3 PDS5B RNF213 RPL13 LRCH1 NDUFS7 RPL35 CTDSP1 COPS8 TMX4 UQCRQ PRKCSH PCNP TMED9 SYNCRIP RPS11 ARF5 TCP11L2 PRRC2A PCF11 SMCHD1 LEPROTL1 PSME2 UBE2D2 RPL9 CTDSP2 MRPL2 SNRNP70 MPHOSPH8 SRSF4 SLC25A14 TRNAU1AP VMA21 STT3B NDUFB9 MRPL32 TRAPPC11 RPL7 ARHGAP25 SCIN RTF1 DENND4C ATL3 SOD1 ABRACL CSF2RB RPS17 EIF4EBP3 COPG2 HEXIM1 EIF6 TBC1D1 PPP1R15A TACC1 PAM16 SZRD1 MLLT10 PBDC1 IK TMSB4X SLC35A4 RPL23A MBD2 VCP IPO5 CHD3 SUMO1 COPB1 SLC35B2 HCK DLK2 PLEK IL34 PTPN1 TMEM39A TFCP2 SH3BGRL NDUFB8 CCDC28A EIF4E3 SLC25A5 SNRPE NUBP1 SUDS3 TBC1D5 PPP4R3A CCT3 MLF2 KPNB1 RPL6 KMT2D JAK1 TNFRSF1A THUMPD3 RSL1D1 RPS13 OSTF1 NIFK IL10RA KCTD8 ADGRG1 ANKRD44 WBP1 STAT2 DDX5 WTAP RPL19 RPL22 ACAP1 LYZ SNRPF OLA1 HMG20B GABARAPL1 DDB2 ARID4B ZC3H12A EPN1 RABL3 NCOA4 NDUFA6 KLHL8 ARHGEF4 RPS12 ZZEF1 GLCCI1 PLCG1 HAX1 ARRDC1 COPB2 NR1H3 TMUB1 ELMO1 GINM1 CTBP1 RNF44 HERC5 UBE2E2 CHIC2 LCLAT1 CEP85L ATP2A3 PES1 PGAM5 RPS19 HK1 AAMP SPRYD3 RPS10 TAB2 SNRPA1 TP53 HNRNPK MAP3K5 NDUFV3 ARRDC2 RPL36AL UBB MOB1A SSR4 ZMYND11 CYC1 NHP2 GTPBP4 WDR43 NDUFA1 PARVG UBR4 STK26 COX7C XAF1 TOMM7 RPS15 UQCRFS1 SNRPD2 TM9SF2 ACTR1A ATF7IP SPCS1 SIK1 SAP18 SNRPC PNN S1PR4 LUC7L3 LNPEP UQCC3 PSMA8 TAMALIN TOMM20 LIMS1 CNOT2 SYF2 HMGN3 MTA2 PSMB4 PSAP CDC25B BRD4 CNPPD1 ZSWIM5 SFT2D1 PRELID3B IQGAP2 ANKRD11 IL2RB SNX12 UBE2V2 CCDC86 HHIPL1 PPP6R3 UBQLN4 SRP54 CTSC ADA NHERF1 SPEN SF1 IRF2BP1 CMC1 PSMB10 TIA1 CIB1 GZMA IFI35 SNW1 ATF6 RAB33B PIK3R2 STK17B PRMT1 PPP1R10 GNG5 DOCK8 PTPN22 TLN1 FLNA ATP6AP2 ANKRD12 SRP72 SKP1 CHCHD2 NSA2 RAE1 SLC25A43 EDF1 AQR PRELID1 RPL34 SORL1 TTF1 ROMO1 LONRF1 UBA1 NPEPL1 LITAF RAB35 UQCRC1 EEF1G HINT1 PIK3CD VDAC2 CLHC1 LCP1 CTSA SKI RPL26 ABCG2 LAPTM4A COQ10B MTCH2 ACSS2 NDUFB3 C1GALT1C1 NCOA5 RPTOR DDX47 ETS2 SEPTIN12 ASXL1 MTAP EIF3D NCOR1 BLK RPL10 FAM76B ZC3H15 ATP6V0E1 PSMB1 DBI NAA40 RBBP6 COTL1 PDCD6IP ARFIP1 COXFA4 BCL2L10 ZMAT2 CEP350 CHD7 RPL30 PIM1 DENND4B REL PTPRC NOP56 ARHGDIG USP33 ARPC2 RPS24 MRPL23 SPCS2 PLEKHJ1 TNRC6C SOCS1 G3BP1 RBM5 PDCL3 NR4A3 GTF2A1 SPG21 TAF15 DYNLRB1 RPL37A HSP90AB1 PPIB RPL8 LENG8 CAPZB SEH1L NDUFB5 ZNFX1 CMIP SNX17 ZFAND2B SMIM15 NACA FGFR1OP2 OPTN GORASP2 ELOF1 MTPN YWHAZ THAP4 PPP2CB TMED10 SERP1 TRIM44 CSNK2B MEGF10 IRF2 CMTM3 HERPUD2 FAM32A AXIN1 CNN2 TMED7 GLO1 COX8A KHSRP TFG ARHGAP1 BRDT GPBP1L1 FAM171B TMEM214 CEBPZ CDC26 PDCD6 VHL BRIX1 ENO3 BLCAP ZNF395 TP53INP1 TMEM106A HTATIP2 THEMIS ATP6V1H ACOX3 CCT6B EIF3I EIF2B2 RPS29 TIMM17A STIP1 LBR GAR1 KCNK4 SPRY2 IPCEF1 HES4 CPSF6 VBP1 FAM177A1 SPTSSA LGALS3 TXN2 RPS5 OSBPL9 DNAJA2 MYEF2 LASP1 CRY2 RPL23 UNC13D NUDCD3 CPNE1 WWP2 CORO1A UBXN7 MYO9B RBM39 EI24 GPX4 RRAS2 EIF5A2 TMEM248 RNF41 RPS6 RPL17 COX4I1 U2SURP ODC1 ARPC1B RAC2 SMC3 RCC2 TFPI2 RAP1B LRP10 ERH COMMD1 UBTF PREX1 MRPS14 NUCLEOLIN DAZAP2 TRAF1 RAB11B RPL35A TUBB4B DDOST EIF2S3 RAP2C AK2 EIF4A2 HNRNPD RASSF5 BAZ2A SNX3 SF3B6 NFE2L2 NKTR MAP4K5 SMG7 CTSB ZAP70 SSR2 SEPTIN2 MVB12A MARCHF6 CAST PPP1R12A NUP153 NLRC3 SHC2 CHMP1B MRPS21 FAM13B DAD1 CCDC25 SLC44A2 FARSA UBTD2 SBF1 C1QBP AIMP1 TCP1 PSMA5 ST8SIA4 CLPTM1L CASP7 CRIP1 PAIP2B SUMO4 JUND COPE ANKHD1 INO80C MFF RTN4 AKR1A1 MRPS18A PRRC2B APRT LDHA RPL24 NAP1L4 UPF1 CSTF3 DDC CLTC RPS9 NMRK2 TOX2 AHCY GPATCH8 VPS26B VPS29 SERPINE2 HSPD1 SGCG GSKIP HSPA8 SDHC AKIRIN2 CEBPB DCTN3 FBL CRLF3 KLF3 CNP SND1 MAPRE2 KDM3B PNISR PDCL CLTA EIF5A HSPE1 CRKL FBXO9 CWC25 INPP5D ITGA1 SLC37A2 DGKK MBTD1 PPP1R12C TMEM87A NCCRP1 IL6ST PCNA MPC1 DCP2 NUFIP2 CAND1 MED21 RPS21 WDFY1 TOX LLGL2 RPS3 RASGRP3 UBC AEBP1 FKBP5 IQGAP1 TMEM59 ETNK1 ARHGEF1 RABGAP1L RPS3A SIRT1 TRAM1 CDC42 SF3B1 UBAP1 USP7 CMTM7 CD164 PFN1 TMX1 ADAMTS9 TRA2B MDN1 CD53 FNBP4 ELAVL1 NDFIP2 LY75 PCBP2 PSTPIP2 SUPT5H PFN2 TRPT1 ZFAND3 RNF7 ITPKA MAP2K6 SLC38A2 MCHR2 PTPN6 IER2 SDHB NAA10 REV1 SAFB UFD1 DUSP1 FUNDC2 MYBBP1A PHF5A ARID1B IPO7 SEPTIN6 RSU1 MPP1 KDM1A RASSF1 GBP1 FAM53B VPS37C NOB1 SH3BP2 PSMB3 TLR3 COPZ1 NR4A1 RPS28 ABCA2 EIF2S2 RAPGEF6 SYTL3 GMIP RPS2 ZFR PNRC2 FTL HIKESHI XPO6 STRN3 WSB1 ALDH18A1 SUPT16H HECTD1 TNRC6B AGAP2 PRPSAP2 EIF2B4 NFKBIE RAP2B COL4A1 RNF10 RPL22L1 NOP58 UCP2 YTHDF1 CD2AP CYFIP2 COMMD3 MDM4 TNRC6A PPT1 RPL36 BSDC1 SGK2 PIN4 SNTB2 SOD2 H3-3B RPL4 ID2 DNPEP P2RY10 TAF12 HIGD1A SMG1 RPS23 NOL7 MRPL33 STARD7 AP1G1 ENTPD1 HUWE1 LAMTOR3 JMJD1C ITGB2 SF3A2 SPOP HERPUD1 TSR2 R3HDM1 EXOSC10 SRGN CDC14B RPL31 GABARAPL2 SERINC2 CLIC1 PSME1 SLC30A4 PSMD7 SARNP RBM8A KAT6A LLPH LYRM2 FKBP3 TRA2A ZNF593 ATRX NEURL1 GOLGA2 EPN2 PRDX5 NDUFB4 RPSA TAGLN2 RNF185 EIF5B ACOX1 BRK1 HAT1 ROCK1 ANP32A PLPP5 TXNRD1 PPP1CB PIAS2 MAF1 BRI3 LIPH FAM120C PABPN1 BIRC6 P4HB IMP4 IER5 UQCR10 CCT5 MORF4L2 SRRM1 PARP14 USP34 PFDN5 MAP4K4 CCT4 FUBP1 SQSTM1 REEP5 CSK RPL12 ACADM RPF1 NCALD CCNI UBE2I TPST2 GOLGA4 CHAC1 SP4 DUSP7 AKT2 TIPARP PSMF1 PRDX3 RALGAPA2 ACADVL SH3KBP1 SDCBP2 TOMM5 SMARCD2 DCAF7 AP2A1 NDUFB7 EFCC1 CSNK1G1 PTPN11 YWHAE FAM199X TES COX17 SEPTIN7 CHD8 ZNF706 NEK7 NDFIP1 MRPS18B FRYL GEMIN7 FAM107B FOXO3B IDH2 PINX1 EFHD2 NOTCH2 SEC11A TMED2 UBA52 EEF2K KBTBD2 PPP2R1A TAF9 GCN1 ATF1 ALAS1 CAB39 TRIP12 IRF1 PDCD5 COX6B1 EIF3K HNRNPR SULF2 NDUFB10 RPLP2 VAMP3 GANAB DRG2 ERCC1 ADAM33 SYNE1 NAPSA HIGD2A WIPF1 RNF13 RANBP9 SERINC1 RPS26 WASF2 ALDH5A1 PIR AIF1L RPL7A ANP32E RELB TERF2 NOSTRIN LRRC47 UBE2E3 RIN3 SEC61B ZRANB2 DHX15 NGRN PHF11 BLOC1S6 SEC13 CCDC88B CBFB OST4 PPP6C GDI2 ILF3 CFL1 EIF3F SMARCE1 LARP4B EGR3 BATF3 POMP HPRT1 TPT1 GPS1 MAP1LC3B UQCRH PARP8 STXBP2 SYK FAXDC2 POLR2K WBP11 RAB2A CTNNB1 EIF4A3 SNRNP200 RPL18 TOLLIP SUMO3 UQCRC2 PSMA1 PSMG3 HELZ TRIM71 DHX38 PRODH2 TOP2B RBX1 PDE7A XBP1 GNL3 VPS4B EMC10 SF3B2 MED10 BUD31 MRPL4 HDLBP NCKAP1L ARHGEF6 SH2D3C KDM4B HMGN2 PSMA3 SMARCA1 SHC1 EEF1D EIF3M HDAC1 HPD MBNL3 AIP XRN2 PSMB6 TSC22D1 BIRC2 SNRPD1 NR3C1 NDUFA8 PHACTR2 SPI1 MRPS2 FMNL3 SOX13 WDR45B RCOR1 PSMC5 PSMA4 LPXN NRXN1 TPM1 B2M FAU MRPL28 YBX1 RPS20 PEF1 DENR LRFN5 KPNA4 MLX WBP2NL RRAGA LUC7L2 SRSF9 PIN1 PCGF5 THEMIS2 PTBP3 CCNG2 CCNG1 LAMP2 API5 MTA3 WDR82 CSNK2A1 DCTN4 MGA RPL7L1 DUSP5 NDUFS5 CELF2 PPP1R18 ZNF865 PGPEP1 RGS13 TOMM40 THOC2 HSF2 MRPS15 GLYR1 GAPDHS GSE1 METAP2 GPD2 MRPL15 NXF1 BCL2L1 RPLP1 COX6B2 EED RBM28 PLEKHO2 EIF3E SF3B3 USP10 UBE2Z RPL3 DDX17 NDUFB11 SNRPA VPS35 SAP30L RPS6KA1 TRIM25 EEF1B2 DOCK10 RAB11A BUB3 ZNF296 TMA7 ID3 SLA2 CWC15 COPA TUFM FOXO4 RNF170 ERP44 ANP32B TMEM258 AP1S1 ATP6V1F COX6A1 SUCLG1 RALGAPA1 FABP3 SRPK2 RPLP0 GLIPR2 NEK6 ALDH6A1 SKAP2 MALSU1 MAFA LSM5 CSDE1 CIART BTF3L4 ALYREF RPS25 CDK2AP2 PRDX2 ANAPC16 HP1BP3 PIK3R1 AP1S2 TMEM177 SLC38A5 NDUFC1 SUPT6H DPM2 KMT2A BSG PAOX ARHGDIA NOP2 EML3 MYCBP ARPC3 RAB5C HNRNPM PSMB8 ADH5 DDX18 UBE2A ETFB SLC6A9 PTP4A1 JAK3 DNAJC7 SDHA GPR174 FUNDC1 SLC6A7 PGD SSU72 YPEL5 COX6C RAB44 CDK9 SCAMP2 NDUFS8 RGS18 TMEM131 CPE UBE4B PPP2R1B AUP1 BTG3 SS18 CDS2 TST MAGT1 NDUFS3 EIF3C HIVEP1 ING3 TMEM11 TBCE EIF5 ERO1B TTC3 DKC1 CALCOCO2 IFI30 TMC8 AMD1 MRPL47 PSMA2 RPS4X DOCK11 SERINC5 WHAMM IRF7 CREB3 ANXA4 ACTN1 FUCA2 LSM14A NFKB2 CDIPT NOSIP ARF6 SRSF11 NDUFB6 DLST METAP1 MIF VPS13D HMGB2 ACTR3 KRT8 PPP5C MYCBP2 ABHD12 NRROS TPP2 EIF4EBP2 SCAF11 RER1 ZDHHC13 ISG15 COX7B NONO SRI BTG1 AP1B1 DUSP6 NAA50 NEDD4 MEF2D TICAM2 ARPC4 RASGRP4 PSMC2 OTUD4 SOX12 MEF2C CD63 RPL15 TBC1D10C PLXNC1 TMEM18 RANBP3 RPL27 PATL1 CREG1 MON2 ATP6V1G1 MOB3A CREBZF IER3IP1 SPCS3 DIDO1 RPS7 NGDN NEIL1 FAM133B ANO6 TRIM66 SAMD11 SMNDC1 TNPO2 NUPR2 MMGT1 POLR2A PSMD14 SMARCC1 CAD KMT2E NPM3 EIF1AD NPC2 USHBP1 RPL18A CARHSP1 MRPS10 ZC3H11A SESN1 STK10 RSRP1 GNAI1 REPS1 CST3 ATXN2L PGGT1B PRKCQ GNB1 PDLIM1 PIK3AP1 RPL28 SEC61G UBE2F MAP3K1 ABCC5 SSR3 LMNB2 TM7SF3 HCLS1 NCOR2 NUP98 PIK3CG SERF2 SSB YIPF4 MEAF6 BCAS2 GCA PRPF39 IL16 COPS7A PRKD2 ANKS1B PER3 SKAP1 TKTL2 CDV3 PAPOLA UBE2V1 AK6 PNO1 RBMX HYPK RASAL3 DDX21 BTG2 DDX6 FAM43A SYMPK RPL38 RPL37 SLC47A1 MVP RPS14 SNRPB TSPAN33 SF3A1 TNIP1 UTRN CDCA4 RPS18 RALBP1 MIDN CACYBP HTT CCT7 MAT2B CD8A SDC4 NECAP2 DUSP2 RPL21 PLCG2 ILK TMEM50A CPNE3 BCCIP NT5DC2 SPAG7 VPS28 SELPLG RPL41 CBR1 IKZF2 RASAL2 GOSR2 GMDS ELF2 HEXB SF3B4 EMC2 PPARGC1B MYOD1 UBR5 RPS27A CCDC124 ISOC1 FGR IFNAR1 ARL6IP1 GRK4 SNX6 RAN SDAD1 PGK1 PER2 M6PR TEC GMPS SNX5 RPS15A ARL5C RBM41 PSMC3 CNOT1 SMAP1 AP2S1 RAB14 RPS16 PPM1G USP36 TXNDC9 ILF2 SEC61A1 IKZF1 FOS HSPA9 TBCA NR1D1 MAP3K7 RPL32 ARAF CCT8 UFM1 MCM7 SLC7A6OS PLXDC1 SRSF5 TNMD INPP1 BHLHE40 RPL13A
Column: CTM2-12-e689-s016.xlsx-7k_Zebrafish-Unnamed_6
Caption: Supporting Information  Click here for additional data file

Genes (17): FOS NFE2L2 NCOR1 ARID5B SFPQ PLEK UBTF KLF3 CSDE1 FOXN3 ARID4B TCF7 ZNF292 LEF1 TSC22D3 RORA IKZF1
Column: CTM2-12-e689-s016.xlsx-7l-Conserved_TF-target_pairs_SpeciesNumber_4_species_in_T_cells
Caption: Supporting Information  Click here for additional data file

Genes (186): DEK SYNE1 PSMA3 PSMB4 MLLT3 USP8 TNRC6A MYO1F TRAM1 CWC25 ELMO1 HNRNPH1 SH3BGRL3 TCF7 BRD7 NUP153 SMAP2 PNISR CDK12 GOLGA4 SWT1 GNL3 FBXO9 RPL12 CCNDBP1 LGALS3 RBM39 CHD6 UBXN4 NDUFS2 FKBP5 RGS1 JMJD1C DHX36 PTPN6 ROCK1 TCF25 PIK3CD NPC2 SLU7 ANKRD13A SBNO1 UBTF AP3B1 MARK3 NDFIP1 RPN2 BBX NFKBIZ SRSF10 EIF3I KMT2E PHIP PLIN2 DDX18 IKZF1 CMIP NIPBL PHF20L1 PDS5A GGNBP2 MIA3 PTPN1 MBD2 IL7R HSPA5 HERC1 JAK1 TOP1 SMARCE1 PRPF8 DDIT4 SMG1 BTG1 LYST TMBIM6 ATRX LUC7L3 ATF7IP CRLF3 PARP1 PSMD7 SRPK2 VIM ABRACL DOCK10 SNW1 NKTR GPCPD1 ZNF148 TOX VPS28 CREBRF CCDC186 FOXN3 ERP44 CCT5 SORL1 IK FEM1C CCPG1 VDAC2 ITGA4 NFE2L2 OPTN PRKCA RTF1 USP34 SMC3 SMCHD1 MBNL1 PSMC2 MDN1 CSDE1 SNRK STK10 RPL24 SNRNP200 PSMB1 TIA1 SMC4 DDX5 SSR2 XRN1 DCTN3 SF3B6 RNF10 SEC61A1 EIF6 TLN1 PTPRC RAB3GAP1 ARHGAP15 LEF1 CAST FAM13B GPATCH8 PPP1R12A R3HDM1 VAMP8 VCP FBL SCAF11 NBEA ARID5B PLEK ARID4A ARHGEF6 ADCY7 HSP90B1 IQGAP1 PPIG RAP1B KLF3 WAPL SUDS3 SRP14 IRF2 NOP56 PSMB2 ARID4B STAT3 CAB39 PDIA3 HERPUD1 ALOX5AP FOS ARID1B NDUFA8 NT5C3A SLC38A2 RPL27 YTHDC1 INPP4B SSR3 XPO6 MGST3 U2SURP ZNF292 EPB41 TNRC6B PDCD4 RALBP1 PCF11 PUM1 CLK1
Column: CTM2-12-e689-s016.xlsx-7l-Unnamed_1
Caption: Supporting Information  Click here for additional data file

Genes (9): TCF7 TSC22D3 FOS PLEK ARID4B LEF1 CSDE1 NCOR1 SFPQ
Column: CTM2-12-e689-s016.xlsx-7m-Unnamed_9
Caption: Supporting Information  Click here for additional data file

Paper: PMC8800483 (part 12 of 12)
